Paper: PMC6528462
Gene lists read by software from the paper's tables and supplementary files (Rummagene). Names were converted to human gene symbols, whatever the organism studied; row order is not kept.

Column: cbm-16-1-147.nxml--Gene_symbol
Caption: **Supplementary Table S3**  The 24 genes set identifying pairs of PVTTs and Ts with no clonal relationshipRNF14GABRA1NDST1FBXW11TJP1HSPA9CLINT1THBS4GABRG2FGF1APCSAR1BGRIA1FGF18ACTC1F2RL1GABRB3CHST14ADRB2OTUD7AADRA1BSYNPOGABRG3OCLN
Genes (24): ACTC1, ADRA1B, NDST1, RNF14, HSPA9, GABRG3, SYNPO, GABRA1, APC, SAR1B, CLINT1, CHST14, ADRB2, THBS4, FBXW11, GABRB3, GRIA1, FGF18, GABRG2, FGF1, OTUD7A, TJP1, F2RL1, OCLN
